Gene lists read by software from the paper's tables and supplementary files (Rummagene). Names were converted to human gene symbols, whatever the organism studied; row order is not kept.

Genes (550): BRD2, TREM2, FHAD1, TPO, SPG7, CHEK1, C8orf74, TMPRSS2, ADSL, SH2D4A, RB1CC1, OR5I1, ALAD, SPTA1, TBKBP1, ANKRD30A, GREB1L, MAST4, ATRX, NFASC, AKR7A2, CD207, SLCO2B1, URI1, KIF26B, PCDHGB7, FBRSL1, OR5K4, KCNS1, TOP6BL, PMEPA1, ZNF106, NOTO, CD300LG, TTC6, SYNRG, CCDC158, RAB23, CR2, OR5W2, HERC6, TMPRSS3, RNF44, TNRC18, ABHD18, STAB2, CAPN6, AGXT, MIIP, KRTAP24-1, PGM1, SSH2, CFAP44, EYS, CATSPER3, PNLIP, GREB1, OR4C11, DNAH2, DNAH11, IL10RA, ZDHHC19, HR, IGBP1, CEP128, VOPP1, GPRIN2, STX11, SYNE2, IRAK1BP1, OSBP2, DEFB135, PLAAT5, PLIN5, BAP1, SHROOM2, CDH23, HTT, OR8I2, LAMP1, C6orf141, TTLL10, CHD3, COL11A1, DCHS1, SLC4A1, FLT3LG, CCT6B, MRTFA, PSKH2, NWD1, PDSS2, NCMAP, KMT2C, SLC5A9, NR6A1, POLD3, CCDC30, C2CD3, SLC12A1, DPH1, SLC25A45, OLFML1, CDK5RAP2, GGT6, TCF20, NCOA6, GBA3, C2CD2, SDS, TBCC, NPFF, CSGALNACT1, STK32B, PPIC, NPAP1, RNASE10, GBP7, SPMAP2, C20orf144, SLC26A11, EML2, GBP5, PPP1R3F, MEIS3, PLD4, DHRS2, C11orf96, PRKCH, CIMIP2A, PCLO, SH2B3, KRTAP10-10, MFSD8, TCHH, PRAM1, SRRM3, MTUS1, LAMA1, ELOA, TRPM4, FAAP100, BBIP1, ANKK1, BPIFB1, ZNF516, GPR62, SLC12A8, PTPRC, ERC1, SUV39H1, LAG3, CARF, IZUMO4, ZNF442, FTCD, CAPN5, SLC34A2, SH2D3C, ITPRID2, RAB11FIP1, APOF, HEATR1, MRPL58, SRFBP1, DST, STK36, PACS2, PHPT1, FCGBP, STAB1, SIX5, STARD6, CDK16, USH2A, CSMD2, BPI, BCL9L, GPR157, TEPSIN, GLDC, EPHB6, MRPL23, GOT1L1, CFAP47, OLFML2A, DNHD1, ADAM28, C16orf96, DDX60, ZNF510, GJD4, FSHR, SIRPD, FA2H, TFDP3, CCNK, TSGA10IP, MPL, ANKLE2, RBPJL, COL6A3, TBC1D22A, ATF6, ITGB4, BOD1L1, BPIFA3, CCDC38, APOBR, PLEKHG1, GTF3C5, NLN, LCA5L, ABHD1, COX7B2, IWS1, SHROOM4, TRO, C1RL, MARCO, FAM114A1, PRR14, RSPH1, OR1K1, PRPSAP1, KLLN, OR14A2, CDKL1, NUTM1, ASCC1, MAL2, COL28A1, PSORS1C2, SAMD1, SLC8A1, IGIP, TOP2A, MCM2, NSMCE1, NLRC3, PRDM2, PKHD1, PPP1R3G, EIF4G1, ABCC6, PRXL2C, MYH3, TSPOAP1, ZNF501, ETAA1, ZNF185, STAT2, ADAM18, C10orf62, STARD9, TIGD3, ADAP1, HES3, COQ8A, CCDC102B, MUC19, ENTHD1, COG4, ZNF816, ABCC12, KCNJ16, LTK, WWC2, OTOP1, VCAM1, PCNT, TCF3, GPRIN3, SECTM1, CD1C, BCAS3, PHRF1, HDAC10, DNMT3L, ZNF530, AAK1, NFKBID, IFT74, ANKRD60, DSG4, CYP2F1, CFAP46, CEMP1, OR10AG1, SV2C, CDHR3, LRRC63, MYEF2, HERC5, MYO7B, GCA, DMRT3, NOP14, MXRA5, ARHGAP29, VCAN, SLC27A3, AVPR2, LMTK3, MRPL53, TEX264, NOVA1, FABP6, CRACR2B, RPL3, RNF135, SPAG17, C1orf159, SYCE3, RABL6, SUMO3, DNAH1, ZNF420, PIEZO1, ARHGEF40, MEAK7, CLCN1, TDRD5, FRMD7, NHEJ1, OMD, FMR1, CAPN11, ABCA8, KCNV2, SLC2A10, SPAG9, CXCR1, PGBD5, ZNF345, ARMCX5, UPP2, FBXW5, DOCK8, NFKBIE, ZIK1, SPAG5, SCRN1, TTN, ALMS1, RNF121, KNL1, DISP1, APPBP2, MLPH, OR5M9, OR52A5, AKAP4, FOXM1, IFIH1, CASP5, GPR68, KLHDC4, KATNA1, VPS13B, RAB35, CTRC, LYST, TMC2, TSKU, SLC6A15, CKAP5, SLF2, ZNF292, PNPLA7, ACSM5, BRPF3, UBQLN3, SPOCD1, SLC33A1, SLC2A11, NUP205, APLF, GPAA1, KIF15, TBC1D3, DNAJC11, COPA, PRDM10, OTUD5, GPR143, RSPH9, LRP1B, KREMEN2, TKTL1, MEPE, CCDC171, AMER3, LARP1B, LRRD1, LYPLA1, CFAP65, ADAMTS15, ZNF749, CCND2, MOGS, SLX4, FRMD8, VAV1, UCP1, ERI1, OR10C1, MFSD12, ZC4H2, DCST1, TMEM235, KRT20, LRTM2, ZNF502, SMUG1, ACAD10, SDR42E1, CTSC, CPM, FAM229A, HMGXB3, ELAPOR2, BCAR3, ZNF57, SLITRK1, ANKMY1, KCNAB2, TENM4, CAPN15, GRM6, SLC35C1, PIGZ, NLRX1, ZNF500, ZNF287, TECTA, BEND2, UTRN, ZNF469, S100A2, NAALADL1, LIPE, AHR, EXOSC10, RPGR, RHBG, SCARA3, TSKS, NEK6, MUC5B, COL20A1, FHIP1B, TMPRSS7, SNX20, NRIP1, TBC1D30, PROKR1, MSS51, ZNF25, LMNB2, FAAH, FUT4, GABPB2, GOLM1, LGSN, DHPS, MPP4, ITGA11, PRKCSH, USP26, MACC1, TPGS2, EVC2, GPR179, CALD1, NOP16, KRTAP19-8, OR2AE1, TTLL5, CNTD1, EDEM3, GPR153, C1orf116, TTC22, CRACR2A, ARRDC1, RTL9, PTPN4, SETD5, CDCP1, DMXL1, MCHR2, GPR132, ZNHIT2, ZBTB24, PEX16, UIMC1, NPHS1, HSCB, C3, RHBDD1, CFAP157, PSD2, TEX2, ADAM32, CUL4B, MAMLD1, CSF2RB, HMCN1, VIT, SARS2, SCAP, AKAP8, SLC38A10, RPTN, NHERF4, CEMIP, TP53TG5, DSC3, PTPRB, OSBPL6, MMP11, OPRM1, OR2G3, SPMAP2L, LOXHD1, AHNAK, DCAF15, RUSC1, ADGRF1, TTC31, MYO9B, C9orf153, ZNF572, DDX53, PLXNA2, LIPC, RFNG, CCDC57, CDH16, TTLL2, SLC32A1, PROM2, TNFSF15, SPTBN5, ABCB10, ZBP1, TTF1, KIF18A, RASA1
Column: 41598_2019_44877_MOESM2_ESM.xlsx-S1_HHMCs-Gene_name
Caption: Supplementary Tables

Genes (176): HSDL1, SLC18B1, TULP4, FRAS1, DST, H6PD, SLC2A7, CDK5RAP1, APOL6, ODF1, FTCD, ABCA4, ADRB1, ZNF469, R3HDM4, TTLL8, LUZP1, SYT12, OPRL1, SPC24, IL37, TULP2, CD99, KIF4B, C1orf116, CALCOCO1, IQGAP3, OR4L1, ZMYM1, SLC24A1, CUBN, RAB17, SLC38A10, FCRL6, OR1A1, TRIM25, DNAH17, ITGA9, CASP12, SCUBE1, OR6K6, BSND, LTN1, BCHE, CDH11, MARCHF8, ST6GAL2, SETD2, OR5M1, SPATA31D1, USP40, MKNK1, ZWINT, SPTA1, TTLL12, CFAP46, SLC26A7, ZNF333, GPLD1, USP16, FKBP10, ASPH, ARHGAP32, MAGEA4, DNTT, CA4, CHST10, ZNF404, PTPRH, ECPAS, SLITRK6, CA2, TOPAZ1, NOD2, APOL2, TMPRSS3, HPS5, C9, IL1R2, LRRCC1, MYPN, FHAD1, PARP15, CFH, B3GNT3, ODAPH, GOLGB1, FMN1, STRA6, FPR1, SERPINB9, LRRFIP1, RP1L1, ZNF683, DNAH14, WDR49, RGS14, EPHA2, MACC1, LIG1, ELK1, GYG2, ZNF185, CD109, ARL11, CEP83, HIVEP3, REST, IGF2R, OR2B6, NCOR2, POM121L2, TAAR6, MYH14, SSUH2, LRRC38, PLIN4, NFAM1, DENND4A, SI, ST6GALNAC1, MAGEC3, CEP95, TEP1, KIAA1210, PACS2, ZNF510, ZNF415, OBSCN, KRT36, OR4A16, LY9, XIRP2, CELSR1, SLC4A11, ELMO1, HELZ2, ZNF85, LDAF1, FAM135A, CRYBG3, NECTIN3, WNK2, SLC35F4, AFF3, MYOM1, XIRP1, CEP70, KDR, ZSCAN5A, MIS18BP1, ADGRV1, ATAD2B, FAM221A, RFLNB, ZFHX4, TET3, MCF2L2, CNTNAP2, MTNR1B, ANKRD30A, ARFGEF2, PGR, PPRC1, KCNK18, GTF2E1, CLEC4F, WDR72, FBLN7, DNAAF1, TNFRSF18, AXDND1, RAD51AP2, SLC19A3, GHITM, IQSEC1
Column: 41598_2019_44877_MOESM2_ESM.xlsx-S2_HHMCs_low_confidence-Gene_name
Caption: Supplementary Tables

Genes (280): RAD51AP2, MKNK1, ASPH, OR1A1, MTNR1B, KLK8, CLEC4F, C9, DCANP1, ODF1, TNFRSF18, KLK3, ZSCAN1, ARHGAP32, EPHA2, OR4L1, KCNK18, RP1L1, APOL6, SLC35F4, DNAJC4, CELA1, KDR, ST6GALNAC1, SLC2A7, TMPRSS12, OAS1, GYG2, CDH11, SLC38A10, OR5M1, CBFA2T3, ELK1, NFAM1, GHITM, PUS7L, ARFGEF2, CUBN, RTBDN, CNTNAP2, ABCA4, XIRP1, IGF2R, OR2B11, ZNF598, LIG1, FBLN7, EPOR, NRM, FRMPD1, FRAS1, CRADD, LMAN1, ITGA9, ZSCAN16, NANS, SI, GGCX, MYOM1, HELZ2, CASP12, HIVEP3, DRC3, USF2, PRSS55, ATAD2B, OR5B21, SLC22A14, MYH14, IQCK, KNG1, NECTIN3, GUK1, GABRE, NGEF, PACS2, EVPL, CALCOCO1, USP40, CHL1, H6PD, RPUSD1, AKAP3, SPTA1, DHCR24, B3GNT3, FKBP10, BSND, ZNF510, TULP2, LUZP1, SORBS3, CDPF1, OPRL1, CA2, REST, BCHE, MIS18BP1, TOPAZ1, ASTE1, CRYBG3, CHTF18, NCOR2, MACC1, ACAP3, TRIM25, ZNF846, ZNF333, RRBP1, MCF2L2, TOMM20L, PLIN4, DNAH17, ZNF415, DNAH14, GAP43, SSUH2, RNASEH2A, CCDC178, DRC7, DNAAF1, TTLL8, TXLNB, EIF2AK1, XIRP2, FBF1, TMPRSS3, TET3, OR2B6, DYNLRB1, SLITRK6, ADRB1, FAM135A, AXDND1, TULP4, LRRC38, GPLD1, TRPM5, TEP1, AFF3, SCUBE1, RAB17, MSLN, DNAJC12, IQSEC1, C18orf54, ARL11, PTPRH, LRRFIP1, PHB2, FPR1, ODAPH, GSG1, ZMPSTE24, SIGLEC11, FHAD1, GTF2E1, MAGEA4, LRRCC1, FMN1, OR6K6, ZMYM1, WDR72, R3HDM4, FCRL6, CELSR1, RBMXL3, ZWINT, ZNF469, PGR, SPTBN5, MFSD12, OR4A16, NOD2, SINHCAF, IL37, ZSCAN5A, SLC26A7, ZNF85, ATF5, SFTPC, KIF4B, SLC7A5, PLPP2, CEP95, LILRB4, APOL2, RFLNB, EFCAB10, DST, SPATA31D1, KRT36, ANKRD30A, SETD2, GOLGB1, SYT12, FAM221A, SLC14A1, LMTK1, BCL2L2, ZNF404, PRR5, MINDY4, GARIN2, ASCL5, WDR49, SERPINB9, CFH, PARP15, DENND4A, WNK2, NOP9, LSR, HRC, CD99, DNAJC11, CDK5RAP1, ZNF227, CD93, CEP83, SLC18B1, IL1R2, ZNF185, SELL, ZNF683, FTCD, SPC24, CAPN12, MARCHF8, CHST10, LTN1, STRA6, C1orf116, SLC4A11, OBSCN, TAAR6, TUBGCP6, HTR2B, ABCD4, HPS5, PRR29, CFAP46, C11orf87, LDAF1, GPR135, SLC24A1, TNFRSF25, FSIP2, MAGEC3, DRICH1, TTLL12, ST6GAL2, SLC19A3, FBXW9, CEP70, PPRC1, SLC66A1, GRIK4, LY9, USP16, OR51B6, CD109, RGS14, HSDL1, DNTT, ZFHX4, MGAT1, CA4, CNTF, LMAN1L, ECPAS, SNED1, KIAA1210, IQGAP3, TEX47, MYPN, ELMO1, POM121L2, NARF, ADGRV1
Column: 41598_2019_44877_MOESM2_ESM.xlsx-S2_HHMCs_low_confidence-Unnamed_36
Caption: Supplementary Tables

Genes (1484): TEX14, TMEM156, CRISPLD2, TSSK1B, NRAP, NMBR, CPQ, ADGRG4, PIMREG, SYT6, ARID4A, ZNF16, COL21A1, ITGA8, PTPRZ1, RTP1, ZFHX2, FAM171A1, HOXC11, LYAR, EEF1D, CDC14A, USP28, TEX264, DOCK10, ZP4, COCH, TIGD7, DCHS2, SLC15A5, CNGA1, PTPRE, PEAK1, WHRN, HIF1A, OOSP2, FANCM, GREB1, ANKRD34C, CCDC88B, OR2T11, MAP7D3, BEND2, UBE2J2, RBFA, PRB4, TNS3, MZB1, ERBB3, THSD1, HSD17B13, ARMCX6, ZNF135, ADGRF1, FAF1, AMPD2, ORMDL2, HIVEP3, BRD10, CX3CR1, LLGL2, TFEC, P3H1, FUZ, TEX2, TAS1R2, SETDB2, VWA5A, ZC3H3, RTN4RL1, NDUFS6, VWDE, THSD7A, KIAA1549, TMEM233, STK10, HIVEP2, PROSER3, CASQ2, NUP155, PADI2, TRAPPC3L, EFCAB5, ADCY4, PRG4, MCC, KRT31, LIMK1, GNAS, TEKTL1, YIPF2, LONRF2, USP25, ST3GAL3, RAVER2, FABP4, TICRR, SNAP29, GCNT4, SPTBN5, BRCA2, B4GALT2, NHERF4, AKNAD1, CFH, FRY, TBXT, MFSD12, MAN1B1, ABTB2, HEPACAM2, UTS2, LDAH, HIP1R, ACSS1, BDNF, NINL, EIF2B5, USHBP1, CCER2, KREMEN1, ZNF254, C1QTNF6, LYST, CIPC, THBS1, SS18L1, ZNF619, MAGED1, ART3, GPAM, OR2J1, CRACD, OR4K2, CYB5R2, KRTAP19-4, GPR55, DHX37, FEZ1, CHI3L2, DKK4, USP31, UNC80, C10orf62, CYP1A2, CEACAM7, CCNB3, MUTYH, SIRT2, SLC22A14, ITPR1, KHK, ALPK1, ABI3BP, ADRA2C, CRYBA4, EIF2AK4, CMYA5, FDXR, MROH2A, NWD1, PER3, FAM110A, CCDC158, HYLS1, SCARA5, EMILIN2, ZNF451, IL24, MOGAT3, CYGB, NEXMIF, ITGA7, UBR2, SLC12A7, IRF2BPL, MAP4K1, CCER1, TLR8, SFXN2, TUBB1, OR6Q1, NSD2, DPPA2, STARD8, GORASP1, FGF7, SERPINA10, MXD4, EGR4, LRP4, SLC26A11, C2orf81, MPRIP, SERPINB11, MVB12A, ARRDC5, SH3PXD2B, TMPRSS2, CDKL2, HTR3E, PLEKHA5, PIK3CD, MTUS1, SPATA6L, SNX19, MYO15B, ZNF83, HRNR, MUC16, DENND4C, RPL14, SMG6, ZC3H4, TRIM47, BEST2, NACA, TBC1D8B, SLC26A7, ADAM18, LYPD5, PITRM1, EFCAB6, ROBO3, CRYBG2, SLCO4A1, SMCR8, CAPN14, STARD10, FAM53A, IL17D, PRDM14, CPNE1, CLSTN3, ELF4, SLC45A4, MYH10, SLC26A3, PPM1A, NME9, TMEM278, ASB16, EPS8L1, SLC29A2, LAMA1, SH2D4A, TTC1, POMGNT2, SLC46A1, FCSK, AKAP6, SPEM1, PHPT1, TEKT5, RBM4, MCPH1, FCRL1, CC2D1B, STARD3, TAS2R30, CASKIN2, NOS2, RFX8, GPX4, PDE1C, EVPL, GAA, ITGA5, FABP12, ZNF471, TMEM232, TGM7, VCAN, ZC3H6, MROH5, YARS2, OR10R2, NIPBL, MPP1, GPKOW, CD244, PLXNB3, BNC2, TXLNB, VXN, FRMPD1, C3orf49, ATP13A3, WDFY4, PCBP4, GARIN3, VPS35L, CES3, GRM6, GBP5, DVL2, ETS2, CLSPN, TEFM, IL16, RAET1E, ZNF750, TCTN1, SIRT5, LAMA3, SCUBE1, FBXL6, MTX2, LRRC18, CALML4, CCDC186, PXDNL, CASKIN1, CILP, HYAL4, THBS4, GPR50, RNPEP, PARP15, BICC1, RREB1, ZNF546, OR52J3, BPGM, WRN, PLEC, RBM23, TGIF1, NRK, TAPBPL, ZBTB11, CDS1, TFF2, GRSF1, SGMS1, OPLAH, SPPL2C, KLHL28, ZNF630, MTHFD2L, C14orf93, DNAAF1, FBLIM1, ATAD5, FLT3LG, PODNL1, TRIM67, NIBAN2, PYGM, TMC4, WARS1, CHADL, ATP10A, TNIP3, KLHL3, ARHGAP30, RPTN, PLCL1, SPACA1, PLIN4, FGG, DYM, IRAK2, OR6P1, KAT6A, MALRD1, FHOD1, FAM47E-STBD1, EFCC1, OR1A2, CFAP119, TAMM41, C11orf71, ATM, C1QC, GLI2, KDM8, TOP1MT, SIRPD, KNL1, ANK1, FAM186B, SYNM, DMP1, NMUR1, AGRN, IDO1, ARNT, OR1G1, RAB11FIP1, ALKAL1, NUP210L, LPCAT3, LPIN3, ALG6, OR13C4, OTOF, RTL9, GBP6, CRTAP, ENTPD4, ATXN3L, OR52N1, ZNF383, PIK3C2B, PPRC1, SCPEP1, TCHHL1, SUPT6H, LAX1, IFNK, OTOP2, DCUN1D2, SIRAL1, PYCR1, FAM193A, SLC35G1, OR13F1, TMEM81, EPB41L3, MESP1, RETNLB, GABRG3, RNF215, IMPG2, XIRP2, E2F8, CORIN, CHD6, C3orf62, PIH1D2, SFPQ, CDCA2, ASMTL, SASH3, DNAH5, NPFFR2, STIM1, PHKA2, CDH16, LRP1B, C16orf86, TMEM80, SLC9B2, SDK1, C1orf141, ZBED8, ANOS1, PPP1R17, DPP8, ZBED6, AARD, CEP19, C1QTNF12, TMEM168, SEMG1, KLHDC4, INSC, ITGA10, TACC1, JDP2, MPP3, RETREG2, CHCHD3, C1orf87, ZNF687, DPP10, H2BC1, CATSPERE, ELMOD1, KLC1, GRM7, MIS18BP1, KCNT1, PGLYRP3, SIGLEC15, PLCXD1, SMIM43, ARHGEF11, PDIA5, DDX24, DNHD1, NASP, RALGAPA2, NKX2-3, ZNHIT2, CFAP77, COG8, TARBP1, PPFIBP2, KIF26B, PHF11, USH1C, LTBP2, APMAP, ATP8B1, SYTL3, ZDHHC1, LAMC3, OR1N1, KCNMB1, MYO1D, NTN3, RNF222, CCNP, BRS3, ATRNL1, MAGEB18, BRD3, CELA2A, SOX12, CRYGN, PCDHGA2, NUP210, TAS2R7, TBCD, LETMD1, WDPCP, RORC, SIRAL2, FAAH, SERPIND1, CALD1, ABCA5, PHACTR4, CTNND1, VANGL1, QTGAL, CNBD1, NPR3, ZBTB7C, TOP6BL, C16orf96, CRB1, SENP3, ZFHX4, FAM228B, OR1I1, VPS13C, TMCO5A, S1PR5, SSUH2, USP35, WFS1, DAW1, WIPI2, ARHGAP40, C12orf56, EPN3, OR51B4, HNF4A, OXGR1, SWSAP1, CARD14, ZNF436, SHANK2, SYVN1, ADGRE3, NCF4, ANKRD31, SBK2, HMCN2, A1BG, TFF3, SYT3, UMOD, PLD2, SDF4, RUSF1, BTNL9, BBS2, L3MBTL4, TSNARE1, SLC5A11, ELMO2, TEX15, GGN, SHROOM4, GTF3C5, PKD2L1, SVOPL, HPS1, ARHGEF2, CDKL3, ZNF644, OR14C36, CNGA4, CCDC149, ABCA4, BTNL8, PDILT, LRRIQ3, OGG1, ICE2, RNF133, SNTA1, ZNF646, ATP10D, CLIP2, LEKR1, IGSF22, ULBP1, REPS1, ISG15, DRC7, N4BP2, PLCH2, XYLB, EXOC3L1, SLC9C2, HMCN1, RTF2, CAPS, DHODH, HARS2, MEPE, AOX1, MPHOSPH9, TMOD4, HSH2D, LRGUK, SAXO6, CARD10, NOTO, ALAS1, CNST, ANKK1, CORO6, EEA1, ZNF154, KCNH8, MTSS2, ADAM28, ADAMTS8, OR51I2, ZFPM2, CTRL, ENTHD1, MAP4, TLK2, FAM227B, RECQL5, CCDC97, GPR156, GK2, EML4, PHETA1, GGA2, ANKS1A, PALLD, APC2, B4GALNT2, CRADD, ADPRM, PALB2, DSG2, ZAN, SLC22A1, PLCG1, CYP3A43, APEX2, SLC47A2, RP1, HAUS3, ERICH6, IPO5, PATE4, LAMC2, CDC42BPA, MYLK4, RIN2, CDK5RAP1, ZBTB24, DNAJC22, ZNF81, TAF1D, ESR2, PGPEP1L, ATP8B4, LRRK1, ZNF280C, KL, PRR30, DSCAM, TMEM40, COL8A2, SCNM1, INPP5B, SHPRH, MRNIP, DRD4, OR2A5, ZC3H13, OR4D1, NSDHL, LCE3A, MKRN2, DDX49, CDHR2, NFASC, MFAP4, CFAP95, TREH, CFAP91, ICAM3, PEAK3, RHD, TEKT2, ADGRV1, COL28A1, ZNF257, PCCB, LDHD, CCDC24, ACHE, RPN2, CFAP68, SLC44A3, NOP14, SCGB1D2, ROGDI, SPTAN1, CHCHD4, SPEG, CLSTN2, IZUMO4, CCDC87, FAM174B, GCC1, GCKR, R3HCC1L, CACNA1D, ADAMTS17, SLC7A7, SPI1, LRRC58, KLHL33, LMOD3, UGT1A4, ZHX3, TXNDC11, DLAT, MTHFD1L, TMTC4, SYNE2, OPA1, FMNL3, PTPN13, PLEKHG6, SPATA16, NAGLU, KCNV2, CMTM2, SLC26A5, TBC1D19, CLSTN1, PODXL, RECQL4, SRRM5, NGEF, IL23R, SAXO5, MIEF1, DNAJC4, ITSN2, SCML1, ZNF638, SLC68A1, UFL1, FREM3, SLC5A5, DNAJB12, KALRN, ITIH6, RBBP8NL, KLHL35, PIEZO2, OSCAR, ZNF324B, GDF2, SH3D19, PKHD1, DOCK4, DNAI2, SULT1B1, ADGRA2, FBN2, MGA, OR52E1, TTC19, KIAA0586, SNX13, WDR97, TGM5, HRH4, TRPM5, ITGAM, OR6N1, NOTCH1, ASXL3, SMG1, CCL26, BANK1, LYPD3, CERS4, LLGL1, COL27A1, MCF2L, RPH3A, DEMA1, PCF11, C20orf144, AMBRA1, HLA-DRB5, ANGPTL8, COL11A1, CCDC163, PRRT4, MUC17, DNAJC28, PKD1L2, HIRIP3, TSPYL6, FAM217A, MYPOP, GPANK1, THAP1, EML5, ZC3H11D, CASP12, EXOSC10, NEB, SYNE4, F3, SKOR1, TECPR2, TSPAN16, PHF20L1, TEC, WDR27, NAA25, ATOH1, BPIFA3, RC3H2, RARRES1, AMDHD2, STAU2, HECTD3, ZNF112, G6PD, IQCK, PAX8, NOXA1, CLCN5, DOCK6, AEN, DSG3, GFRA2, ALDH3B2, KANSL1, ZBTB38, SFT2D1, MASP2, BLTP3A, NLRX1, PDZD8, ANTXR2, CDH23, TAF7L, PCDH15, MCUR1, PHF20, TGM6, CDKN1C, USP20, B4GALNT1, COQ8A, CD1D, ANKS6, GART, OLFM1, TOM1, CEP57L1, CCAR2, RGSL1, KNTC1, GIPR, NHLRC2, PINLYP, FREM1, COPS4, SYNE1, FPGT, IQCN, ZNF214, TG, GJD3, SSH2, KSR1, CHST13, CNGA3, C19orf44, LRRC42, MINK1, CC2D1A, AASS, CD300LF, MUC12, HOOK2, WNK1, C1R, IGSF10, FNDC1, IQGAP3, KCNH2, TSNAXIP1, CAMSAP2, PASD1, OBI1, ZNF594, MORC1, ZKSCAN5, PRRC2A, RNF213, FBLN2, HAUS2, CPSF1, CFAP157, ZNF229, ENAM, MAPKBP1, LRRC56, CREBBP, CES5A, PUM3, CEP162, INO80B, BMP2K, NMRK1, EPPK1, KNOP1, CYSRT1, C11orf86, ODAD3, USP43, MICAL3, FLACC1, TMUB2, UNC13B, FBLN1, SLC25A45, STXBP3, MFGE8, ZNF683, PTCRA, PLEKHN1, SHROOM2, POGZ, JUND, CAPN15, TPBGL, DBP, EMC10, OR6V1, CEP192, SLC3A1, UPK3A, LIMCH1, MRTFA, FSD1L, MAP3K8, TTF1, AKAP1, URB1, MORN1, CRPPA, FES, SEMA3A, MOCOS, STX16, CALCOCO2, MYOM3, CACNA1S, PCNX4, ARCN1, ISLR2, STARD9, ATRIP, BNC1, DCBLD2, FAM185A, SPAG17, MAGEC3, MYO9A, COL23A1, NOX3, MPDZ, FRAS1, IGFN1, RABL6, SEMA4B, CUZD1, PYROXD2, WDR93, ADGRE2, KRTAP17-1, CPAMD8, WIZ, CFTR, CATSPERZ, HRC, HEPHL1, FBP1, CCDC85C, OR2J2, CRIM1, SFXN4, DONSON, ADGRL1, SPG11, TKTL2, CSTL1, AMZ1, PINK1, LAMB2, ATF7IP2, DISC1, C1orf226, KCTD18, MYO18B, OR2Y1, SPRTN, CABS1, SLC26A9, P2RY10, DHRS7B, THADA, NHEJ1, PROK1, USP10, ENDOV, ABHD1, SPMIP2, ACVR1C, DECR2, ARHGAP39, GINM1, SRRM2, DUOX2, BOD1L1, CELA1, MYO10, KLLN, RNF19B, MXRA5, ENPP4, KIF4B, UNC13D, TECTA, SLC35E2B, RNF26, KRTAP6-3, PLEKHH2, MOGS, PPP1R12C, ZNF385B, SLC30A2, LAMB1, LPA, SV2C, ABCC1, NEK6, GLB1L2, GALNT10, NYAP1, SH3BGR, GLB1L3, SIK1, DZIP1, LRP11, INSYN2B, KRTAP10-10, EXPH5, KCNJ8, PCSK4, OBSCN, KRT34, PSMD1, TPRA1, ZNF704, RGS9, PHLDB1, ELAPOR1, PREX2, CIMIP2A, MUC6, ABCC12, IL22RA1, RBL2, MAGI1, DCLRE1A, ECT2L, CFAP61, ATXN7L2, ZNF283, DENND1B, LCN12, IL38, RBM12B, RSPH6A, EOGT, CFLAR, OR2W3, CAMTA1, OR4L1, CA9, TAS2R40, NTF3, LYPD8, FSTL1, NBEAL1, TRPM4, AVL9, TCHH, FCER1A, ITGB8, DENND1A, COL18A1, ESYT1, OR52B6, GRIK5, LYRM7, C2CD4D, EGFLAM, ESCO2, SNX29, APLP2, RP1L1, PALM3, MEIS1, MNMIP1, SPTA1, TOGARAM1, MYO1A, LAMB4, NCAPD3, UTP3, PARD3B, GGA3, CHIA, DNAH2, SPTBN2, CIT, EXD3, ACAD10, NPHP4, ACTN3, AHNAK, ZNF347, BTC, PDCD7, PC, CAPN10, TMEM220, CST11, CIROZ, CSNK1G2, MMP26, NPSR1, RXFP3, MAGEA4, TMEM52, SACS, ERI2, IL3, FNIP1, ADGRD2, KCNRG, TMEM82, ALG3, ZNF106, PDHA2, MGP, KIRREL3, NFATC3, AKAP4, ATIC, SMPDL3B, PIGL, RELN, PFKP, COQ2, EML2, ZNF521, KCNH3, ABCA13, NT5C2, IGFLR1, ATRX, C2orf69, VWA3B, MAP2, OR1J4, MDN1, HOGA1, BTNL3, BATF2, NCAN, NECTIN3, EPHA2, PXN, FAT3, SLC2A11, SNAPC4, TRPV4, LAMA5, GSDMC, ATXN1, USP34, WDR43, TMEM120B, NAV1, PPP1R35, COL4A2, PCDH8, GP6, CAVIN3, THYN1, CD180, SAXO4, COBLL1, FAM47A, CSKMT, CELSR3, RUBCNL, MUCL1, ZNF407, CERKL, RPL9, ADAM32, CATSPER3, CCDC62, GAS2L3, STK11IP, CEP290, BPIFB4, ABCB9, ERICH1, HTATSF1, KIF18B, AGAP3, TRPM1, GLB1, RFXANK, METTL4, WDR81, TTLL6, KANK3, TIPE3, NCOA6, AGT, C1orf116, NLRP1, ZNF620, ZNF766, ARHGAP45, GPNMB, CFAP92, CARD6, NCBP2L, WDR87, KIF13B, SPMIP4, UBQLN3, SMARCD1, PCNX2, TNIP1, GABRB3, OTOG, KRT23, PAPPA2, DNAH9, PDHX, ADAM7, RBL1, TTC23, TRAFD1, BCAT1, TMEM71, DEFB119, CAPN5, MYO9B, MUS81, MBD6, CACHD1, CAMTA2, LYNX1, SGSH, KLF8, NES, SPATA3, UACA, NDUFA3, SCRIB, BRF2, CDH9, GLI4, AKAP14, MXRA7, ZCCHC13, AP5B1, RAB37, TAS2R9, DHRS2, DNAH17, COL15A1, ZBP1, ZDBF2, DCTN4, PCDHGC4, CYLC1, ITPRID1, CFAP20DC, ENTREP2, LRRC3, OR14K1, ASPM, RBM46, HEMK1, RTN4, ARRB1, PCLO, SLC2A5, CEP295, FGFBP1, FAM149A, ARMC6, KPNA5, PIGQ, TINF2, MAGT1, USPL1, CTTNBP2, DIS3L, CIMAP2, AKAP9, FAM221B, SCRN3, CYP2F1, RIF1, CIRBP, TTC29, WDR6, PPP2R3A, ANKRD24, SLC2A7, F2RL3, KEAP1, HYI, ASPDH, AVPR2, ARMC5, TNS1, CSGALNACT1, SLF1, CD101, CDC42BPG, ACCSL, NR3C2, OBSL1, PNPLA7, ABL1, CEP128, SLC38A6, TRPV5, ABAT, KLHDC2, PKD1L1, C1orf167, PCDHGB7, MECOM, MAMDC4, CCDC57, PSD2, TRIM27, GHDC, NSUN3, IL17RC, TKTL1, CHST12, ZNF177, TJP1, DDI2, RLF, PLG, KIFC2, ZNF398, SLC5A2, PRUNE2, GPR153, MFHAS1, STX3, IGSF21, DNAH11, ZNF215, AKAP3, RPS11, TOGARAM2, ELSPBP1, DNAH1, SUN3, ZFP28, DFFA, UNC5CL, ADAMDEC1, ZZEF1, TF, SH3BP1, GPRIN1, DMAC2L, TCIRG1, TPO, PSMD5, TOPBP1, EXOSC3, ATP2C2, OR9Q2, TLE2, KIAA0930, SKAP2, UPP2, DPH2, SON, CAMK1, TCTN2, TMEM179, ABCC2, ABCG8, NAPEPLD, TATDN2, KIF15, CNGB1, OR10K2, EIF2B2, NOTCH2, CHL1, CXorf65, UGGT2, CAPG, HCN4, CIMAP1D, SMC6, BST1, HTRA2, POLI, FAM47E, UVRAG, NAALADL1, HOXA3, FAM222B, GABRE, TAB1, CRB2, BRD8, PLA2G15, TBC1D9B, AMER2, CFAP300, FBXW8, SBNO2, OTOGL, SAPCD2, BOP1, FBXL13, ITGA9, L1CAM, CORO1B, FCAMR, TSGA10IP, SH3RF3, PRAME, SMIM3, SEMG2, DPP9
Column: 41598_2019_44877_MOESM2_ESM.xlsx-S3_AHMCs-Gene_name
Caption: Supplementary Tables

Genes (12): ZNF831, DUS1L, CYP4F12, H2BW1, OR1L1, PCDHGB7, TNFRSF10D, OR4L1, NLRP2, DOK7, GPT, HTR7
Column: 41598_2019_44877_MOESM2_ESM.xlsx-S4_AHMCs_low_confidence-Gene_name
Caption: Supplementary Tables

Genes (610): NT5C1B, DCTN4, ACSBG2, MAFG, NME4, RTN4RL2, GRXCR2, MINDY3, VPS52, ARMC5, ZNF572, CCDC158, JAK3, ADD1, TMEM220, GJA8, ATP1A3, MAGOHB, PEG10, ZNF501, BPIFA3, MIDN, NAXD, ADGRG7, ALG2, KAT2A, SIRPD, STX1A, THAP3, TMX1, VMAC, UPF1, PTOV1, SYNCRIP, PRRT3, EIF3D, GPS1, SYVN1, TADA1, MOB3A, RBM4, HMHB1, SPO11, GTF3C5, RNF25, KCNJ14, ZNF502, DOK1, RCVRN, HAUS3, RNF222, MSLN, NADK2, NRBP2, FIS1, KCTD3, NTS, CDK5RAP3, TRNP1, FBXL3, MXD3, PABPN1L, HMGN1, DBP, NOP14, HSCB, STX6, PRSS21, BCKDHB, CES2, PYCR1, SESN1, SFXN3, XRCC3, GPNMB, SAXO4, CEP57L1, KAT7, TDRD7, B3GALT4, TBCCD1, HDAC10, SLC30A2, CLXN, POLR2L, OTOS, E2F6, ZNF35, MFSD11, BBIP1, DMWD, STAC, RANBP3, STARD10, OTP, STC1, YTHDC1, PUM3, INTS15, POLD1, NT5C1B-RDH14, ABHD14A-ACY1, USP26, DMPK, SACK1F, SLA2, COL6A1, NCMAP, LAT2, STOML1, BROX, SLC22A31, SCARF1, GBP4, CKAP2L, CBFA2T3, CYRIB, BOD1L1, ADAM28, CTNNBL1, AGXT, NT5DC4, SKOR1, TRMU, OAT, OSCAR, PUF60, PNLIP, MANBAL, MUC19, ACY1, CCL18, MCRIP2, TCN1, IFT57, FAM50A, CCNH, MORN4, BNIP1, GTSF1, PDCL, TMIGD1, ACER1, VOPP1, CA11, COL20A1, PSMA7, SEC24D, SLX9, VMA21, EPPIN, SRFBP1, ALDH1A3, GPATCH11, RAD54L, UAP1L1, SAXO6, RNF44, CKLF, BHLHE40, NDUFA11, ITGB4, CDPF1, MSL3, IKZF3, AKIP1, TGM4, PJA2, RHPN1, ABHD14A, ZBTB24, RB1CC1, PRSS37, MYL4, TGIF2-RAB5IF, PRPF18, YBEY, ZNF384, RGP1, FABP12, LOX, ZNF729, SLC25A41, SLX4, DHRS2, MED10, HLA-DQB1, PRPF38B, RPL36, ZG16B, TGIF2, PPAN, PRIMPOL, TRPM5, ACAD8, PLCD1, STAT5A, GDI1, SLC16A5, WDR83, RAE1, FAAP100, TRAPPC2L, HLA-DMA, MRPL49, TOPBP1, LCN10, NFKBID, HERC5, SYS1, SETD1A, FAM3D, MAT2B, SPDL1, PRR27, SPCS3, NR1H2, TP53AIP1, ICAM2, GPALPP1, HAND2, DBH, GPR132, RTKN, FEM1B, IFT38, CCND2, LRRC42, PALMD, DENND2D, SUN3, ANKRD7, ARSJ, PNPLA2, HLA-DMB, TAFA3, BCAR1, VCL, IGLL5, GPN1, CFAP410, SYCE3, TRMT61A, NAGLU, RNH1, THSD1, PRSS56, CALML4, RPL37, PPM1J, ABHD14B, SCML1, RNPEPL1, VSNL1, TMEM237, ITPRIPL2, ARL13B, NLE1, EDEM3, SPTBN2, NEUROD1, TCF3, TIFA, CRACR2B, ITGA5, CCN6, TRAF7, SLC25A51, RUVBL2, GBP2, GDAP2, CYP26C1, RAD51AP2, CXCR5, MPND, RGS16, RBM14-RBM4, TMPRSS7, DPPA4, PLCG1, RFXANK, SACK1A, PLD4, CDH16, LMNB2, SERPINA1, SDSL, ZNF367, YJU2, APOBEC3H, UNG, AMBN, ABCB10, CDC27, CAPN15, DTWD1, STKLD1, PEA15, FNDC8, RGS19, ZNF205, GRTP1, SIRT7, CLSTN1, SULT1C4, CCDC117, STK36, DUT, PRDM12, SH3GL1, MRM3, MYMK, BEST2, PIGS, STX19, PPP2R1B, TRMT2A, RANBP1, TMEM11, CYLC1, CYP1A2, SNRK, FRMD8, TRIM63, KLHL35, PACSIN1, CST7, TTF1, HOXC9, DNAAF11, GLRX2, SNX14, TUBE1, COPS7A, NCF4, CKLF-CMTM1, REXO4, FOXR1, GET4, NOP9, ZNF467, C1QTNF8, SLC4A1AP, TSSK3, ARRDC1, ENAM, CTRB1, FCN1, ERMN, PLK5, FAM151A, DSC3, B3GNT5, CCN5, CYP26B1, EXOSC2, THYN1, SVIP, FIBCD1, CUZD1, IDO1, TSPAN4, HLX, UTP11, MRPS33, C4orf33, CCNI, RLF, RIC3, JCHAIN, RETSAT, ZNF469, PIRT, KCNK4, SERPINB7, YIPF2, SMCP, LHX5, GET3, DPH3, ARFGAP1, OSR1, MTSS2, MLST8, TLX1, CBX3, CBX4, SETMAR, HOMER3, RGS11, CASQ1, PTAFR, EFCC1, RPTN, SOX11, ARFIP2, C1orf116, GTF2F1, FHL3, C6orf141, NCOA6, MAN1B1, SPDEF, SLC25A45, APEX2, STARD6, PPAN-P2RY11, SPANXN4, METRNL, COL10A1, S100A2, GSK3A, PRDM14, H2BC5, HPGDS, FAM177B, GAS2L1, CRYGS, TP53INP2, GCSH, GPR153, CTRC, PODN, PLP1, KCNMB1, TBXT, PARP3, RAP1B, RAB28, TBC1D23, CCS, AZI2, KLHL31, CHRNB3, CD151, POLR1F, EFNA4, PLA2G3, SPOP, FKBP10, ATP6V0C, SRRM1, SIGLEC8, DDX51, MTERF3, SPA17, B4GALT2, TTI1, ANAPC11, TAC4, ARMC12, AMN, TRAPPC4, SKA1, ERBIN, PDYN, PRPF31, NAA30, POMGNT1, MOB3C, SCN4A, PFDN4, RFC2, DDX49, IL18BP, LGSN, SSTR1, BCL2L11, MFRP, RBM15, CENPW, EMC10, BGN, ECRG4, RFX1, TBX1, BIRC2, MYH3, RPL38, MMP11, RAB12, KDM8, DHX29, SFRP1, GPX3, P3H4, C1QTNF2, CEP41, SPOPL, NAMPT, FGF8, MRPS5, TIMM17A, OXGR1, PRR29, SLC16A1, UNC119, ATP5MJ, DHRS1, NLK, TTLL10, CMTM1, WDR5, AMER3, C1QTNF5, MAPK15, RPL3, MAPK12, ENGASE, MICAL1, CDNF, PCYT2, ADAMDEC1, FCRLA, ZNF200, AVPR1B, TRNT1, NLRX1, SLC6A15, AP5Z1, BMP10, MAMDC4, KRT33B, LRTM2, PRKCSH, ICAM3, KIF15, EOMES, COL9A2, TBC1D24, MRAP2, CHTF18, KCNC3, PNOC, TYRP1, EIF2S2, FBXW2, MTMR11, ZDHHC8, TMPRSS11B, CDC23, NUFIP1, TRIM68, CCR1, WFDC6, PHIP, SCO1, ATP6V0E2, FOXM1, HOXD11, CCR6, HNRNPLL, SMIM9, ADPRM, DCX, AMDHD2, AHR, LEUTX, DMRTA2, PEX19, MAL, IRAK1BP1, ANXA7, KHSRP, SLC67A2, CEL, FLT3LG, PLEKHF2, ERRFI1, RRP1, TEX2, PIANP, GBP7, ARHGAP19, MKNK1, FAF2, DCAF15, ZNF585A, FMR1, SECTM1, DCAF8, GLOD4, METTL21C, KLF4, DNAJC3, VCAM1, SLITRK3, TUBGCP6, KCNA4, PLEKHG7, METTL23, LAMP1, FUS, WDR3, TFPT, C9orf43, HCCS, UBE2H, REEP6, SLC2A7, KIAA1143, TMEM82, NFKBIB, ERLIN2, PTEN, CTU2, SPAG5, APMAP, RASEF, CD81
Column: 41598_2019_44877_MOESM2_ESM.xlsx-S5_Density_ranking-Human_by_length
Caption: Supplementary Tables

Paper: PMC6560109 (part 1 of 2)
